Source: Rummagene, which extracts columns of genes from supplementary tables. Genes are given as human symbols even where the study used another organism, and not in the table's order.

Genes (30): GYS1 NUBPL TLN1 NDUFA11 DSTN SLC7A11 ACTB RPN1 CYFIP1 WASF2 LRPPRC NCKAP1 CD2AP INF2 CAPZB BRK1 MYL6 OXSM IQGAP1 FLNA MYH10 NDUFS1 PDLIM1 SLC3A2 FLNB PRDX1 MYH9 ACTN4 RAC1 ABI2
Column: Table1.xlsx-Sheet1-Table_S1_30_validated_disulfidptosis-related_genes

Genes (27): NDUFA11 WASF2 RAC1 MYH9 CD2AP IQGAP1 RPN1 CAPZB MYL6 SLC7A11 PDLIM1 OXSM LRPPRC ABI2 INF2 TLN1 FLNB NCKAP1 SLC3A2 NDUFS1 DSTN BRK1 NUBPL CYFIP1 PRDX1 MYH10 GYS1
Column: Table1.xlsx-Sheet1-Unnamed_1

Paper: PMC11427372
